Paper: PMC6195514
Gene lists read by software from the paper's tables and supplementary files (Rummagene). Names were converted to human gene symbols, whatever the organism studied; row order is not kept.

Column: 41598_2018_33947_MOESM3_ESM.xlsx-Feuil1-Unnamed_12
Caption: at least one associated peak called in this condition (74 expression-correlated peaks; Supplementary Table **S4**)  Table S4
Genes (41): CD82, SEMA3D, RGS1, MCTP2, MYLK, PTPRE, ITGB2, RUBCNL, BCL2L14, PDE1A, SLIT2, COL5A1, WBP1L, SEMA3A, NDFIP2, FGFBP2, KLHL30, SLC51A, PTPRC, ZNF618, SOCS2, MIB1, PPM1F, TJP1, RAP1GAP2, TSPAN9, KRT9, RAP1GAP, ETV6, DSC3, ANGPTL2, NOP53, NTRK1, SPRY2, CYP17A1, CLIC5, BNIP5, IRX3, SMARCA2, KCNA2, SEPTIN9

Column: 41598_2018_33947_MOESM3_ESM.xlsx-Feuil1-Unnamed_13
Caption: at least one associated peak called in this condition (74 expression-correlated peaks; Supplementary Table **S4**)  Table S4
Genes (47): PDE1A, ADRB2, KLHL30, SEPTIN9, FZD1, MCTP2, RGS1, HOMER1, CYP17A1, SEMA3D, SMARCA2, PPM1F, ETV6, IRX3, ZNF618, MYLK, ANGPTL2, PTPRC, KCNA2, SEMA3A, KRT9, NTRK1, PTPRE, FGFBP2, RAP1GAP2, SLC51A, ITGA4, SPRY2, SOCS2, RAP1GAP, CD82, SLIT2, PIK3C3, RUBCNL, ZNF70, TSPAN9, COL5A1, CLIC5, TJP1, BNIP5, BCL2L14, WBP1L, NOP53, MIB1, ITGB2, NDFIP2, DSC3

Column: 41598_2018_33947_MOESM3_ESM.xlsx-Feuil1-Unnamed_19; 41598_2018_33947_MOESM3_ESM.xlsx-Feuil1-Unnamed_20
Caption: at least one associated peak called in this condition (74 expression-correlated peaks; Supplementary Table **S4**)  Table S4
Genes (37): VPREB3, CLIC5, NTRK1, PTPRC, ITGA4, SEMA3A, PPM1F, MAGI1, BNIP5, TSPAN9, SPRY2, SH3RF3, SEMA3D, HOMER1, SEPTIN9, PDE1A, SLC51A, MYLK, ETV6, KLHL30, RALGPS1, KRT9, PIK3C3, ADRB2, PTPRE, CDK14, CD82, KCNA2, PROM1, RAP1GAP, MIB1, ITGB2, RAP1GAP2, TJP1, EHD2, WBP1L, DSC3

Column: 41598_2018_33947_MOESM3_ESM.xlsx-Feuil1-Unnamed_21
Caption: at least one associated peak called in this condition (74 expression-correlated peaks; Supplementary Table **S4**)  Table S4
Genes (47): ITGA4, EHD2, SEPTIN9, PTPRC, HOMER1, CLIC5, DSC3, KCNA2, PTPRE, CD82, NTRK1, ETV6, SPRY2, FGFBP2, KRT9, SMARCA2, SLC51A, MAGI1, VPREB3, TJP1, NDFIP2, MIB1, SLIT2, PIK3C3, ADRB2, ITGB2, PDE1A, IRX3, SEMA3A, KLHL30, RAP1GAP, CDK14, SEMA3D, SOCS2, ZNF618, MCTP2, ANGPTL2, TSPAN9, PPM1F, WBP1L, MYLK, RUBCNL, BNIP5, SH3RF3, RGS1, COL5A1, RAP1GAP2

Column: 41598_2018_33947_MOESM2_ESM.xlsx-Feuil1-Unnamed_12
Caption: 4.5 as a specified threshold, 1,931 peaks were associated to 2,223 genes (Supplementary Table **S3**)  Table S3
Genes (1047): APBB2, COX8C, FRMD3, VOPP1, XBP1, KRTAP10-5, ATP1A1, RASD2, PLCG2, IL1B, TACC1, ALG6, RFX2, WEE1, PSME4, C1orf226, GRIN2B, CD82, SCARB1, GREM2, CACNA1B, MOXD1, EPHA7, IGLL1, SLC5A12, SUPT4H1, FXN, SEMA3A, HSH2D, ADARB1, BCL3, PRR5L, DGKD, LRFN2, XPNPEP1, IZUMO1R, RAD52, ATP2B4, PGM2L1, GSG1L, RSPH3, DYRK3, ZKSCAN2, GNA14, GRK2, RUNX1, SBF1, PLD5, GOLGA6L7, TTC3, ETS1, SLC2A9, GSC, LRRC3B, PTPRO, SERHL2, SELPLG, CHAC2, TRPM4, VPS37C, CMTR1, RNF182, ARHGEF18, SCNN1G, CES1, PECR, DCAF12, NSRP1, POU1F1, DUOX1, MGST2, MACROH2A2, OLFM3, SKA3, ZNF608, RAD9B, PRKAR1B, MEF2C, DENND1B, COX6A1, ZFYVE28, SETBP1, NARS2, PPP2R5E, AOAH, RIPK4, TNR, ARHGAP39, KRTAP10-4, PHC3, PRPF40B, SHISAL1, ADAP2, KIAA1217, ICAM2, SNTA1, NAPA, TSPAN9, BCL2L14, DRD5, SCAMP2, KHDRBS3, PREP, NTNG2, KIF4B, CMAS, AKAP7, PTGER4, FKBP1A, DGCR6L, RAPGEF2, PAX7, SEC31B, UGT1A10, PLXNA1, VASP, PTCHD3, LCP2, HPCAL1, CD28, TERB2, ZNF627, FDXR, MUC6, NUP210, JARID2, SGCD, CAPN11, MORC3, SLC12A7, KNTC1, PURG, TFAP2E, TRIM32, PTPRK, TRAPPC10, ATP6V1G3, NBPF3, EPOR, DCDC2, DSEL, GABRB1, ARFGEF2, AGAP1, NOS1, PRUNE2, IRX3, ATP2A3, CLEC11A, CYTH3, CLIC5, LMNTD1, IL12RB2, INPP5J, SLC22A12, SYCP1, AGTPBP1, SLC8A3, VSTM1, L1CAM, BAIAP2L1, FUCA1, ARID1A, EMID1, GADL1, DNAH7, AGRP, SIK1, TRMT44, KDM3A, PSD2, EMB, CD79A, WDR88, SLITRK1, CLPP, KCNA2, GOT1, ZNF302, RASGEF1A, INSR, RGL3, PXN, SS18, ADGRL3, YJU2B, WDR72, SETX, PEBP1, RASSF5, ZDHHC3, RGS18, MRPS15, AKNA, OTUD1, SNX29, PRMT7, RASA2, DEFB136, ST3GAL1, NDFIP2, ANXA4, H3-5, CYP27C1, DPP6, DICER1, NWD1, SMARCA2, TMBIM6, SPRED2, SLC43A1, OR1F1, TRPC4, ST8SIA1, DDIT4, WIF1, DUSP29, GPR17, SYNDIG1, ZFP37, UBR5, MYLK, PRL, SOCS2, GNGT2, PNOC, TRABD, MDM4, PDE1A, BTG2, HBEGF, SERPINB13, FCGR2A, ADARB2, CD300A, PSEN2, DAPK2, PPP1R18, LRTM2, PIKFYVE, GPRIN1, CYTH4, TFIP11, DSC3, CERS4, HMGN1, KIF26A, CDYL, ASPHD2, PHOX2B, MRPL21, PHACTR1, ABRACL, THSD4, MN1, ZNF706, TRNP1, SDC1, HMCN1, CCL25, ARL4C, ADRB3, ANKRD9, TM9SF3, OLIG3, PLCH1, COL26A1, MMP9, RAP1GAP2, FOXP1, TNS3, TCL1A, PLXNC1, DEPDC1B, HAAO, BCL11B, PTPRE, KLF3, KIRREL1, NFASC, LINGO1, SH2D3A, IFFO2, ATP6V1H, CCDC88C, RALGPS2, RGMB, CSNK2A3, IRF2BPL, NPY, APLP2, ACER1, HS3ST4, URB2, COPG2, CNTN6, GPHRB, ZNF732, ZNF322, DAB2IP, ZBTB43, PSMG1, ELN, SUN1, TESC, PPIF, ABR, BCKDHB, SIK3, GRK6, BMP1, LDHD, FFAR2, HLCS, SPIN1, GRHL3, CLPB, INTS1, ARSG, SMLR1, RASGEF1B, FCHSD2, SH3TC1, SLC75A1, BANK1, CACHD1, AKTIP, DPEP1, PADI1, ZZZ3, KLHL29, KCTD15, GHRL, SHPK, NSFL1C, PLD6, STX1A, RUBCNL, FAM228A, CCNY, HIGD1B, PRMT2, BMP2, GIMAP5, CNTN3, ANKRD13D, DUSP7, NFATC3, SLC2A8, FRZB, GAS6, PAG1, DNMT3L, YES1, LILRA2, MYB, KCNK7, SSH1, NCOA6, SPRY3, MAF, IGSF5, ETV7, HSP90AA1, MLXIPL, JAG1, SLC51A, P2RX7, AQP4, SPRY2, GSE1, PRKCE, COA6, SSR3, SASH1, RWDD4, GPR68, TCIM, CD248, CYYR1, SAA1, PWP2, DMWD, RUFY4, MYH10, PRDM2, HTR3C, CYP2A6, VAV1, TBC1D23, ST14, ARID3B, CROCC, SLC5A1, ERG, ATP6AP2, SHISA9, NUDT9, SNX14, SGCG, CCDC69, RGSL1, CLDN14, RSPH14, OLFM2, GHITM, SLC43A2, STARD9, KRTAP3-3, SLC35D4, LSM10, JAKMIP3, CMIP, DTHD1, DENND3, TFF2, COL6A2, SPATC1, ICOSLG, SIPA1, RASAL3, DUSP26, PRR14, TJP1, SHQ1, SLC22A4, MUC20, RRAS2, ERBIN, GKN1, SEMA6D, AGTR1, LRRC10, INSC, RCSD1, FPGS, TRIM69, PKNOX1, BASP1, NCOA3, TRPM2, PRKDC, PRNP, NOP53, NTRK1, ZBTB40, USE1, GARIN1B, MED27, RDX, RBM24, SEZ6L, CHRNB3, KRTAP19-8, ELK3, KDSR, RASSF2, DNAJB12, MED9, CPZ, NIBAN3, KCNIP1, TBC1D20, CYP2F1, MAVS, SLC19A1, CAPRIN1, ERGIC1, ZBTB16, GP6, ARHGEF17, PRDM15, CRYAA, POTEH, C7orf33, PAM, BIN2, DOCK4, BEST1, PLEC, SIGLEC15, MAGEF1, RETREG1, COX4I1, CLPS, CHST11, SYT4, C2CD2, GPR137B, CYRIA, HTRA3, RUSC1, ZZEF1, TXNDC2, VEZT, GIP, PPM1F, SNTG2, CACNG7, GFOD1, PTH2, TPSAB1, GMNC, LMNA, CXCR4, ACSBG2, PDYN, FHL2, RESF1, PCLO, DPF3, GNG2, TUT7, ITGAM, MICALL2, TUBA8, PPP5C, CDC37, PRMT8, MRPS18A, APOL5, FAM156B, CDC27, LYL1, ABLIM2, SPEM2, FGD2, TUBB3, CEACAM6, SH3RF2, RND3, FAM133B, CADPS, SERPINE2, CNTLN, SPPL2B, LCORL, SLC9D1, CETP, LOC102724652, CD276, CEP20, EIF5B, PSPC1, TSPEAR, SLIT2, CAPN13, COL5A1, IER2, POU3F2, CAV2, GPIHBP1, AKAP11, SLC2A7, ZNF532, SH2B3, DLG2, UBASH3A, PPP2R3A, KIAA1549, GRIK2, NCKAP1, GCLM, TRIM62, CSGALNACT1, CCDC117, CDK13, USP3, APOH, BTD, EXOSC4, LDAF1, LRIG1, IGFBP5, SLC4A8, C15orf62, FLT3LG, ZNF787, PRR29, KRTAP10-9, NRN1, FAM91A1, DRC10, CD300C, TNRC6C, LHPP, CACNA1A, TK2, ADCY7, ERLIN2, LAT2, IFNLR1, AP5M1, TRMT9B, MAPKAPK2, KLHL30, GINS3, SORCS1, NEDD4L, USP6NL, RASGRP2, ACTN2, ARHGAP4, TSPAN16, PSKH2, DSCAM, CLEC16A, TCF7L1, KRTAP10-6, TRIB1, CCDC63, TP53BP2, TAS2R42, ABHD6, CCDC178, TBC1D16, CCR6, THOC3, IGF2BP1, ANTXR2, LACRT, ECE2, C14orf180, SLC25A30, URI1, CNOT11, GNA15, LMTK2, CLEC17A, KRTAP10-10, LPAR1, UBE2L6, OTUD4, NEU4, ZNF318, RBM38, CARD11, JCAD, SLC4A1, DUSP5, KDF1, SMPD1, FGFR1, PACRG, TMCC2, DDX31, BAHCC1, DERL1, C5AR1, CAV1, AOC1, WDR81, NOVA1, SUMO3, SH3BP2, CLASRP, KLF13, TNNT2, EPPK1, SPDYE1, DAP, ADGRE1, EIF5, PARP11, LBR, PSMA6, CYP51A1, PRKD2, COX7B2, REEP3, KCNK9, PPARA, DEXI, ARHGAP17, ABCB10, OTOG, TENM2, CETN1, LIMS2, FCGRT, PDS5B, GNA12, ITIH5, RGS1, WDR47, SEPTIN9, CFAP54, ADCK1, C1orf21, EGR3, MACROD2, PDGFB, TMEM114, PTPRZ1, AZIN2, RB1CC1, CEACAM20, SORL1, RALGPS1, ACTR2, PRMT2IP, STARD13, RHEX, CD244, AGTRAP, SYNPO, SLC25A24, SAG, KYNU, MAB21L3, LHFPL2, ATP5MC2, NSMCE2, ASB13, ZNF704, ST6GALNAC3, TPD52L2, PCNT, FAS, POU2F1, ARMC2, PCP4, RRP1B, A2ML1, CDKN1B, GCSH, ADGRL4, LATS2, CNOT9, FAM184A, KCNK1, ZNF280B, SLC13A5, TCF7L2, TYRP1, NID2, ADGRE2, CYP17A1, DAD1, PPCDC, SEMA3D, NOCT, C17orf67, STMN4, ETV6, TSKU, SRCIN1, SNRPN, LIMD2, TBC1D10C, ARHGEF1, TLE1, CD247, MLXIP, RNF44, SGIP1, CTNNA1, KAT6B, CUL9, SLC39A11, TINCR, DGKI, GRM2, PSAP, RXRG, ZNF281, MIB1, ZNF630, MYEOV, CACNG6, DBNDD1, PIK3C2B, STRA8, PAK1, SNX18, SSBP2, GTSF1L, CRMP1, GALNT2, NUAK1, RIMS4, BRD7, KIF26B, RDH14, BPNT2, DLK1, MTA3, ARHGAP20, LIPI, SDE2, EMSY, PPP1R37, RAC2, CHD9, GALC, SBK1, MBNL1, ZFP36L1, DNAH14, KRT9, TMEM63C, WWOX, KCNIP2, RNF8, SQOR, TIAM1, ANXA8L1, KLF15, GALNT7, DOCK9, CDCA2, DRAM1, C11orf87, BCAS4, CCDC138, DNMT3A, CNR1, PCSK2, WDR4, OCA2, CD1A, TRIM2, CYP4F22, SLC38A1, PATL1, XPO6, AS3MT, ANKRD30A, FBLN7, NXNL2, OR4E2, KCNQ2, VPS26C, SPATA31G1, ABCB11, ITGB2, GATD3, FMOD, CEP43, UMPS, C12orf76, FZD9, ROR1, LTA, FNBP1, RGS12, HSPB8, TMEM163, PKN2, CDH23, SRRD, PRIMA1, TMCO5A, RADIL, TMEM100, HLF, GNAQ, NDUFB11, TAB2, GRP, ZFYVE1, MESP2, CLTA, ADD1, KCNE3, MMP15, SCNN1B, TXN2, CTTNBP2NL, KLC1, CHMP4B, CCL26, CCNA1, IRS2, SALL1, VAPA, C16orf78, ZDHHC14, ZC3H3, NQO1, PMAIP1, MAP3K10, GNG12, PPA2, CLIP2, RASEF, CNN1, SLC35E2B, MTSS1, RAP1GAP, PTK2, SLC36A2, MGARP, JAZF1, PDE9A, EPHB4, SLC35F4, MMADHC, TBC1D9, NEIL1, PDLIM7, FBXO15, ITGAD, RPTOR, MRTFA, SFTA2, ARHGAP1, ARRDC2, HSF2BP, CD37, CUX1, SFPQ, ANGPTL2, LRRC32, ZNRF3, LAPTM5, TOX2, AMPD3, TAS2R16, CIB4, TAS2R40, ADRB1, FBXO40, RNASEH2C, ZNF618, SOX17, BNIP5, ST8SIA5, AADACL4, FRMD4B, ZNF326, EZH2, MOB3A, SH2D1A, MXD3, LDLRAD4, PHLPP1, DIO3, CYFIP2, NAB1, ATP6V0A4, RPS24, ADCY1, FBXO44, RHOD, LILRA5, CCN5, NR5A2, SIM2, TMEM72, KMO, APP, APEH, IL10, LAIR1, SMOC2, RPS6KA1, ARHGEF2, SIL1, B3GALT5, COL16A1, MTNR1B, KHDRBS2, RAB11FIP1, DIAPH1, SP3, NPTX2, TDRD15, NEK6, FAM181A, UBE2G1, ZIC3, FMNL1, CKM, IRX1, ABCG1, JAKMIP2, TMEM220, PSAT1, NTNG1, ASB1, TKTL2, FGFBP2, SPATC1L, HROB, FMNL3, RSPH1, SBSN, TAOK1, VIPR2, RTKN2, VGLL2, IQSEC1, C10orf105, CHSY3, KRI1, DOT1L, ARHGEF7, ABCA8, NTN1, DOP1B, PTPRC, ATL2, GLI3, SIAH2, FGD4, PEX26, DYRK1A, DOCK10, EIF4E3, MTERF1, CELF2, SH3BGR, ACKR3, DKK3, N4BP1, UBR2, WBP1L, TNP1, CIROZ, PAFAH2, APLF, CBFA2T3, ANKRD7, MYO10, ACVR1C, FOXN3, UBASH3B, TEF, RGPD3, BARX1, PIK3R6, CACNG3, PAPOLA, MCTP2, ERMARD, GABRR1, STX2, EMCN, ATP8B1, PKIB, PGAP1, AHSG, PREX1, ASIC2, BTNL2, NOM1

Column: 41598_2018_33947_MOESM2_ESM.xlsx-Feuil1-Unnamed_13
Caption: 4.5 as a specified threshold, 1,931 peaks were associated to 2,223 genes (Supplementary Table **S3**)  Table S3
Genes (1128): AKAP11, GLI3, DCDC2, NSMCE2, HLCS, FPGS, IZUMO1R, ABCG1, TTLL2, MTA3, KRTAP10-10, FHL2, ZBTB16, MIB1, LRRC32, TPD52L2, MESP2, TKTL2, SLC19A1, PRIMA1, MED27, DLG2, SRCIN1, EIF4E3, GRHL3, UBR2, SLC38A1, TRMT44, NSRP1, LBR, MAB21L3, KLHL29, FBXO15, ITGB2, ADAP2, VAV1, ANKRD13D, SELPLG, RUFY4, SOCS2, UBE2L6, DUSP7, COPG2, CD82, AADACL4, DDX31, ARMC2, DYRK1A, SH3RF2, LOC102724652, PAM, GNA14, SLC35E2B, KAZALD1, SBF1, IRX3, MACROH2A2, RSPH1, SLC35F4, STRA8, PIK3R6, ZBTB43, TAOK1, RDX, C10orf53, AOC1, ARID3B, TDRD15, EMB, DRAM1, ETV6, CLTA, CLEC11A, TACC1, PRKDC, MED9, TRIM62, GOT1, KCNG4, PWP2, KIAA1549, DSC3, PMAIP1, PSMA6, RUBCNL, FAM149B1, RASEF, TMCO5A, LMNA, TXNDC2, SLC4A1, NWD1, RASGEF1B, PRMT2IP, TFF2, CERS4, AZIN2, KRTAP10-5, SHQ1, ETV7, GNAQ, SLC22A4, MAP3K10, COX4I1, IRF2BPL, PPP2R3A, A2ML1, CMIP, CDC37, SLC9D1, ST8SIA1, RNASEH2C, RHEX, SLC51A, ITGA4, ADRB3, BPNT2, PDGFB, GALC, SNX29, ZNF630, CYFIP2, PGK1, STARD9, SHPK, ABR, KIF4B, ICOSLG, ASB13, SYNE3, KLF13, AMPD3, LPAR1, CD180, LHFPL2, INHBA, SUPT4H1, ANKRD30A, ZNF787, ECE2, CROCC, APBB2, DENND3, SSH1, WSB1, PRMT7, SEMA3D, ADCY7, IGLL1, ZNF318, PALM2AKAP2, LDAF1, WDR81, TRABD, CDH11, KIF26B, KCNE3, ADARB2, RSPH3, RALGPS2, VOPP1, SH3BGR, CACNG7, CD37, DUSP6, CHSY3, KMO, RAD9B, PTGER4, PLXNA1, NTNG1, GSC, CYP17A1, ZNF732, EZH2, SH3TC1, PARP11, PLD6, TBC1D9, DNAH14, MTNR1B, FAM156B, SKA3, PTK2, MDM4, SLC43A1, CKM, ANXA4, FBXO44, DOCK4, HPCAL1, VSTM1, RNF182, TNP1, NUDT9, MAGEF1, CIB4, ADD1, RAC2, TINCR, PKN2, CCL25, TFAP2E, AP5M1, ATP5MC2, FMNL3, ADCY1, GNG12, ERBIN, SEZ6L, PAK1, COX8C, MOB3A, RUSC1, SMPD1, RNF8, NUP210, BARX1, SLC12A7, MACROD2, C12orf76, AGK, VAPA, PPCDC, BTD, LILRA2, MMADHC, NCOA3, PSAT1, RGSL1, ARHGEF18, SAA1, LRIG1, RGS1, OLFM2, FOXN3, ERMARD, ADGRE2, KCTD15, FGD4, PCSK2, DLK1, EPPK1, ZNF706, PIK3C3, RASA2, CD244, DOP1B, CPZ, ST8SIA5, GREM2, LIMS2, PCDHB11, PAFAH2, CAPRIN1, MUC6, FOXP1, ATL2, H3-5, ZKSCAN2, FNBP1, DAP, SHISAL1, VIPR2, DAB2IP, DARS1, RGMB, SLC25A30, FBLN7, TMCC2, GNG2, SPATA31C2, GAS6, NIBAN3, DOCK10, DEXI, DNAJB12, PPP1R18, YES1, GADL1, TRIM69, KCNJ6, FBXO40, CDH23, SLFN12L, CCDC138, CTTNBP2NL, PNOC, SH2D3A, LAIR1, FDXR, C10orf105, HTR3C, ADRB1, FMNL1, CD79A, RBM38, NEIL1, ATP8B1, GRM2, JAZF1, ZFP37, FRMD4B, BNIP5, C1orf21, CYP11B1, PRDM15, AHSG, SNRPE, LMTK2, MBOAT2, GTSF1L, KCNK7, ITGAM, SPATC1, EMCN, SLC39A11, NUAK1, PDLIM7, MRPS15, CSNK2A3, CYP27C1, WWOX, IRX1, CES1, UBASH3B, MYH10, TAS2R40, CHD9, SASH1, SNRPN, KCNK1, GALNT2, SPDYE1, GPR68, OLIG3, RIPK4, MORC3, CD248, WBP1L, SDE2, NRN1, SETBP1, PPM1F, FMOD, CMAS, LAPTM5, JAKMIP2, SEMA6D, ITGAD, AOAH, ACKR3, ZNF618, LDHD, RNF44, CAPN13, RASSF2, GCSH, POU2F1, DGKI, TMEM100, TAS2R16, SPRING1, BLACAT1, TM9SF3, PSPC1, KRTAP10-9, RGL3, RILPL1, SLC25A24, ZNF70, GRK2, DIAPH1, RASSF5, STARD13, SCARB1, RGS18, IL1B, FZD1, TRIM32, PTPRK, PROKR1, GPR135, APP, MAP1LC3B2, MLXIP, FAM184A, ZDHHC14, LSM10, GPIHBP1, THSD4, ISCU, PRKAR1B, JARID2, URB2, KIRREL1, PRUNE2, CLIC5, MN1, FCGR2A, CNR1, SIGLEC15, RND3, SH3BGRL3, C14orf180, ADCK1, APEH, CELF2, RAPGEF2, FAM181A, CETP, PTPRZ1, TPSAB1, APOH, OCA2, CARD11, GCLM, ELN, CLDN14, NSFL1C, DOT1L, POTEH, KRI1, CHMP4B, ARHGAP20, RRAS2, CEP20, FAM133B, ZC3H3, VGLL2, SIK3, PAPOLA, SIAH2, SORL1, LTA, COA6, KCNQ2, WDR72, POU1F1, EIF5, ABLIM2, GRK7, MYLK, SLC13A5, NFASC, FGFBP2, IQSEC1, COL6A2, RPS6KA1, TSPAN9, LCP2, SPRY3, FKBP1A, ZDHHC3, TRMT9B, GPR17, SERPINB13, OAF, CYTH4, DAPK2, CHST11, TRPC4, TUT7, PPP1R37, MTSS1, GOLGA6L7, CDKN1B, RAD52, TUBB3, ST14, DERL1, KAT6B, PDS5B, FUCA1, IRS2, IL10, KLF3, SS18, ZNF627, ABCB10, RHOD, MRPL21, DYRK2, C7orf33, GHRL, DUSP5, ARL4C, SPX, MTERF1, RNF152, URI1, DGKD, ADGRE1, TBC1D10C, SUN1, GPRIN1, TERB2, WIF1, CEACAM20, DNMT3L, TBC1D20, PHACTR1, UBR5, ARHGEF17, PCNT, ARRDC2, PKNOX1, ZNF280B, SLC5A12, IFNLR1, C16orf78, TCF7L1, CCDC117, ROR1, CFAP54, NCOA6, LYVE1, CCN5, ZFYVE1, EPHB4, INPP5J, CLPP, GAN, CLPB, ZZZ3, SLC2A8, HSF2BP, CCR6, SLITRK1, OR13J1, PHC3, TESC, TEF, CHAC2, PPP4R2, LRTM2, WEE1, PTH2, SIPA1, ST6GALNAC3, MSANTD1, TRIB1, LRRC3B, MAVS, COL26A1, SLC4A8, NID2, PHOX2B, KYNU, LDLRAD4, PRR23E, TSPEAR, OTUD4, ATP2B4, SOX17, NAB1, GP6, JAKMIP3, PRKD2, AKAP7, ST3GAL1, ZNRF3, NR5A2, SRRD, TYRP1, ANGPTL2, SGCG, RWDD4, CSTB, NOS1, RRP1, TAB2, LINGO1, C15orf62, KCNIP1, ARHGEF2, GABRB1, NEDD4L, UGT1A10, KLHL30, KRTAP19-8, CDK13, SCAMP2, DPEP1, MRTFA, SYCP1, CCL26, BANK1, SLC2A7, TSKU, DIO3, DPF3, WDR47, IFFO2, GPR137B, MAN2A1, TMEM114, ACER1, ATP1A1, SNTG2, GRP, PSME4, LCORL, SLC10A1, TENM2, LAT2, LACRT, MAF, BCAS4, ELK3, C5AR1, PPIF, KCNA2, EPHA7, ASB1, AKTIP, IGFBP5, TRAPPC10, NQO1, SH2B3, DPP6, ACER2, YJU2B, ZNF532, HOMER1, NOTO, RSPH14, NOVA1, ABCB11, ETS1, KIF26A, SPPL2B, DSCAM, DNAH7, CD28, ALG6, UBXN7, LILRA5, BCL11B, ATP6V1G3, NXNL2, GRIK2, TNR, SBSN, NOP53, CNTN6, ADGRL3, AGTPBP1, SIM2, DENND1B, UBE2G1, CNOT9, SQOR, THOC3, SH2D1A, FGD2, MEF2C, TMBIM6, TK2, NUDCD3, SHISA9, NTRK1, TJP1, MYEOV, PPP2R5E, NOCT, AGAP1, SGIP1, NOM1, SFPQ, SUMO3, GSG1L, SMARCA2, SLC35D4, SPRED2, TNS3, RXRA, FLT3LG, PEBP1, GNA12, LRFN2, C16orf82, SALL1, PADI1, COL5A1, INSC, SEPTIN9, LRRC10, ZNF326, LYL1, SNX18, ACSBG2, NARS2, HAAO, AGTR1, L1CAM, EMSY, KLC1, FZD9, INTS1, KDM3A, HDGFL1, MUC20, KRTAP10-6, TXN2, ADRB2, PATL1, PTCHD3, FAM228A, SERPINE2, BTNL2, CNN1, KLF15, AGTRAP, ICAM2, PDYN, MXD3, SPATA31G1, DICER1, DUSP29, SIL1, CCNY, DRD5, SERHL2, DMWD, WDR4, PGM2L1, FGFR1, IER2, BCL3, TFIP11, KDF1, RPS24, RB1CC1, SORD, BIN2, FAS, RUNX1, BASP1, ASIC2, NDFIP2, TMEM163, TUBA8, PRDM2, COX6A1, PIK3C2B, COL16A1, CAV1, PRMT8, CDCA2, SDC3, NAPA, SGCD, CD247, LHPP, LRRC3, B3GALT5, TCL1A, ATP6V0A4, EXOSC4, PCLO, IDH3A, HS3ST4, ARHGAP4, OTUD1, PTPRE, NTNG2, ENGASE, SLC22A12, TTC3, GHITM, DAD1, AS3MT, EGR3, TGM2, JCAD, FAM91A1, CHAF1B, CYP2A6, MBNL1, COX7B2, PSEN2, SCNN1G, CYTH3, PAG1, ARFGEF2, RALGPS1, FXN, NEU4, PAX7, TBC1D16, DBNDD1, PLEC, PLCG2, OR4E2, TBC1D23, RAB11FIP1, SP3, MGMT, ERG, SMOC2, ARHGAP39, ERLIN2, RESF1, BCL2L14, RASD2, ZZEF1, CACNG6, CRYAA, DOCK9, REEP3, ADARB1, MLXIPL, FCGRT, GNGT2, PACRG, WDR88, GMNC, CLIP2, ARHGEF7, VPS37C, AQP4, CUL9, DSEL, CACNG3, GIMAP5, ERGIC1, CACNA1B, ZNF322, SLC25A33, PCP4, TRPM4, RPTOR, RGPD3, JAG1, SNTA1, CEACAM6, PDE9A, CDYL, ITIH5, PKIB, OTOG, KNTC1, SLC2A9, PIKFYVE, PREP, SBK1, DUOX1, TRPM2, APLP2, OR2C1, VEZT, KCNIP2, POU3F2, GSE1, FAM3B, TLE1, SPRY2, DYRK3, ASPHD2, SDC1, ANKRD9, NPTX2, ABHD6, PLCH1, ZIC3, HSPB8, XPO6, BRD7, OLFM3, RGS12, LMNTD1, SNX14, CTNNA1, HLF, CYP51A1, AGRP, TCF7L2, C2CD2, STX1A, RXRG, PTPRC, TMEM63C, DGCR6L, NEK6, SIK1, CYP2F1, DKK3, ANKRD7, STMN4, SPATC1L, SPEM2, RBM24, SLIT2, SFTA2, CCDC178, CDC27, ABCA8, CCDC88C, TNNT2, FFAR2, PRMT2, FOXB1, ATP6AP2, SYNPO, CAV2, SORCS1, ZNF281, PSKH2, KIAA1217, HROB, MRPS18A, PPA2, RFX2, PSMG1, CNTN3, TMEM215, ACVR1C, ARSG, SLC5A1, RCSD1, LATS2, DCAF12, ZFP36L1, MAPKAPK2, ABRACL, SLC8A3, CHRNB3, PSD2, CYP4F22, EMID1, CLASRP, HSP90AA1, CLPS, CD300A, SEMA3A, ARID1A, FCHSD2, SSR3, CMTR1, RRP7A, SCNN1B, SEC31B, DEPDC1B, HBEGF, RADIL, CNTLN, SMLR1, BTG2, CSGALNACT1, TP53BP2, PURG, C1orf226, IGF2BP1, NCKAP1, TMEM220, TRNP1, CETN1, TOX2, DRC10, RAP1GAP2, STX2, F2RL3, PTPRO, SETX, XBP1, GNA15, HTRA3, INSL4, SYNDIG1, CNOT11, GIP, RRP1B, TMEM72, TCIM, RAP1GAP, CACNA1A, SYT4, CIROZ, LIMD2, MGARP, ACTR2, CADPS, HSH2D, DNMT3A, MCTP2, SSBP2, SLC36A2, AKNA, GRIN2B, TAS2R42, ZBTB40, XPNPEP1, S100B, CLEC16A, NPY, HS3ST3A1, ARHGAP1, KRTAP3-3, GFOD1, TSPAN16, SLC75A1, BAHCC1, CLEC17A, FRZB, USE1, KCNK9, CDPF1, MMP9, IL12RB2, PRKCE, ADGRL4, LIPI, CCDC69, ACTN2, CD300C, DDIT4, PLD5, KHDRBS3, RIMS4, SPIN1, BMP2, SLC43A2, CEP43, CRMP1, MYO10, NDUFB11, PRNP, GARIN1B, UMPS, GINS3, ZNF608, CAPN11, ZFYVE28, TRIM2, PHLPP1, GATD3, PRL, PDE1A, BMP1, TIAM1, P2RX7, DTHD1, DLGAP2, PEX26, CBFA2T3, EIF4E, RASGEF1A, CYRIA, PPP5C, CD1A, DEFB136, KDSR, GKN1, RTKN2, KRT9, KCNN1, TNRC6C, PRR29, RDH14, CXCR4, EPOR, ATP6V1H, OR1F1, INSR, GFRA2, MMP15, BEST1, PGAP1, CACHD1, PLXNC1, RASAL3, N4BP1, GABRR1, PRR14, MGST2, HMCN1, IGSF5, EIF5B, MYB, VASP, GRK6, NBPF3, CYYR1, C17orf67, KRTAP10-4, PPARA, ATP2A3, USP6NL, PREX1, MICALL2, USP3, NTN1, HIGD1B, ARHGEF1, FRMD3, MOXD1, RETREG1, VPS26C, ZNF302, CCNA1, CUX1, C11orf87, CCDC63, PECR, PXN, RNF7, NFATC3, ZNF704, GALNT7, GPHRB, BAIAP2L1, APOL5, PRPF40B, RASGRP2, ANTXR2, KHDRBS2, HMGN1, BCKDHB, UBASH3A, PSAP, SAG, MAP2K6, SH3BP2, CD276, DUSP26, PRR5L, ARHGAP17

Column: 41598_2018_33947_MOESM2_ESM.xlsx-Feuil1-Unnamed_19
Caption: 4.5 as a specified threshold, 1,931 peaks were associated to 2,223 genes (Supplementary Table **S3**)  Table S3
Genes (901): RASSF2, RAP1GAP, LMTK2, ADCK1, ACSS3, TBC1D8, ABCB11, PRDM15, RXRA, ABCA4, HIF3A, WWOX, IRS2, PECR, RPL37A, BICD1, IGF2BP1, EHD2, NFKBIL1, A2ML1, CHST11, CHRNB3, AP5S1, TTLL2, MARCHF1, PSEN2, PHACTR1, PHC3, SGCD, TRIM69, EZH2, SH3RF3, GML, POU2F1, COL18A1, LRRC2, DYRK3, PIK3AP1, SH3BP5, SLC4A1, TRAPPC9, CTTNBP2NL, SLC75A1, FCGRT, FFAR2, SHROOM3, DEPDC1B, GABRR1, RWDD4, CD2AP, SIPA1, EFTUD2, MVB12B, CDH23, GPR17, PRIMA1, PXN, CCDC138, NCOA6, GRK2, CDK14, PRKCE, BSPH1, TXN2, DRAXIN, RTKN2, MLXIPL, TRDN, SLC51A, CKM, MAP3K11, JAKMIP2, KCNN1, ALDH16A1, AK8, TPSAB1, TAOK1, CNN1, LINGO1, MMD2, NUP210, APLF, OLFM2, CLIC4, ARHGAP39, VOPP1, PRUNE2, CEP20, MPRIP, SCAMP2, SGIP1, SLITRK1, KCTD15, NUAK1, TMEM63B, GM2A, RGS12, SORD, APOH, CERS4, TNS1, SHPK, DYRK1A, PPCDC, TNRC6C, SIL1, ATP6V1G3, SLC5A12, ARGFX, MMP9, SSBP2, TNS3, RELB, ELFN1, PPP1R18, ITGA4, CD244, RNGTT, PREP, MESP2, NCKAP1, EXOC7, CD82, RETREG1, ZFYVE28, UCK2, DMWD, DUSP6, PRR5L, MYEOV, PREX1, GSAP, TBC1D10C, MGAT4C, SLC10A1, IL12RB2, SNX14, PRKD1, GXYLT2, FBLN7, TACC1, MTA3, KRTAP3-3, NCKAP5L, MYOM2, FMNL1, HNRNPA1L3, CLEC16A, MOXD1, NEIL1, ANAPC16, DUSP29, GALNT18, DOCK4, CHD9, LIPI, DPP10, CRYL1, ATP5MC2, ELK3, BCAS4, PLCH1, PRKCG, KDM3A, DUOX1, KRT9, CCL26, ZBTB20, KLHL29, SPRING1, VPREB3, BIN2, NTRK1, KCNIP1, BANK1, LIMS2, ATP2B4, MS4A13, DLG2, BMP1, AMPD3, CD1A, IZUMO2, ATP2A3, KIFC3, DNAH3, MIB1, IGLL1, HS3ST4, EPN2, JCAD, SYNE3, ITGB2, PLA2G4C, ERGIC1, SAG, MORC3, HMCN1, ZBTB16, CD28, GNG7, NTNG2, KASH5, ADK, NRN1, TEF, GABRB1, GALNT17, SLC19A1, NEDD4L, SNRPN, APP, CHAT, GHRL, SEPTIN9, LHFPL2, SMOC2, RGSL1, LMNA, EMSY, MSANTD1, GAS6, CCDC117, HSF2BP, ADIPOQ, INTS1, SLC2A7, PIKFYVE, ZZEF1, CPS1, RAB11FIP1, VPS26C, RBMS3, POLR1A, JAZF1, PTCH1, CAPRIN1, WBP1L, BNIP5, ARSG, PPIF, THOC3, OTUD1, KCNA2, TAOK3, TFIP11, CUX2, EIF4E3, ACKR3, DOCK9, CETN1, SEMA3A, STARD9, PACRG, HS3ST3A1, SPATA31C2, LSM10, ANXA4, HSH2D, NEGR1, GATD3, KCNAB1, CAPN13, INSC, PSMA6, CDKN2C, SLC43A1, MYLK, FMNL3, ACVR1C, ZNF704, ATP6V0A1, CARD11, SH3BGR, PRDM2, TOM1, DIAPH1, FCGR2A, BCO1, SH3BP2, MED27, SH2B3, RPIA, GPC6, DNM2, KREMEN1, TIAM1, SERPINB13, CES1, EMB, SYCP1, ACTR2, ASTN2, RERE, CCL25, CNTLN, ST3GAL1, GALNT6, ARHGEF7, ZNRF1, ZDHHC3, ANKRD44, SLC12A7, GYS2, DNAJC9, KNTC1, KDF1, TUBB3, SBF1, NRXN2, GFOD1, TAF5L, SLCO4A1, LACRT, GRIK2, RSPH14, FRMD4B, RERG, ZNF326, MICALL2, PTPRZ1, PEBP4, UBE2L6, ADRB1, DLK1, DUSP7, JAKMIP3, PRKAR1B, AS3MT, LPAR1, EIF4E, SEMA3D, SUN1, CBFA2T3, SNX18, IFT46, DTNB, CACNA1B, EFCAB5, RIPOR1, DPEP1, FGFR1, CCDC171, NOS1AP, RNF152, VPS39, IRX1, TP53BP2, TRAPPC10, RASA2, ZHX2, KAZALD1, RILPL1, KIRREL1, PROM1, TJP1, DRC10, LRRC32, HLCS, NPTX2, NEK6, PSAP, MRPS15, KCNK1, TTC3, KCNJ6, CYFIP2, SLC35F4, SBSN, CNTN6, OTUD4, SS18, TRIM62, IGSF5, SPPL2B, ZNF787, SCARB1, SUPT4H1, CD300A, MYT1L, RB1CC1, COA6, CEP43, PDE9A, DOCK10, TPD52L2, ZNF717, NEK11, NWD1, DDIT4, ROR1, COL26A1, SHISAL1, TSPAN9, TRIM2, SLC38A1, ABLIM2, PCNT, GALNTL6, TAB2, DOT1L, ADIPOR2, MYO7B, CSK, ANKRD7, PSD2, RALGPS1, ANTXR2, GABRA4, GNGT2, TRABD, TSPAN16, SSR3, KCNG4, WDR81, MACROH2A2, NRXN3, DPP6, STXBP4, MDM4, SH2D1B, RASGEF1B, ADGB, C1orf21, SNX29, TOX2, GKN1, PTPRC, BSN, AOC1, TRPM4, CRMP1, GPR137B, MOB3A, SDE2, FAM91A1, RASGRF2, RAB31, ZNF627, UBXN11, FKBP1A, SH3RF2, TRMT1, AADACL4, AZIN2, TFF2, PTTG1IP, PTPN22, GRP, PPP1R37, CYP51A1, CFAP54, CUL9, C5AR1, GRK5, ZAN, BCL3, SLC35D4, CD22, MAML3, CLEC17A, FCHSD2, SCNN1G, PXT1, RAC2, STRN4, WDR72, FXN, SLC22A15, PRKDC, VGLL2, LDLRAD4, ADCY7, PLEC, DAB2IP, NLN, C17orf67, PKP1, HOMER1, PKD1L2, IRAG1, CTNNA1, PGLYRP2, ADARB1, GADL1, TBC1D20, CD276, AKAP7, ADRB2, FUCA1, RIMS4, ADGRE1, PTPRE, SELENOM, ICAM2, RBM38, NFASC, BASP1, ELN, TMEM63C, MTERF1, MTSS1, DTHD1, CDKN1B, DNMT3L, SEZ6L, ADAMTS7, B3GALT5, CELF2, ABR, MLXIP, LMTK1, MUC20, SIGLEC15, ZZZ3, KATNIP, CD79A, KIAA1217, BARX1, LAT2, PAFAH2, OTOG, CLPS, DRAM1, PKNOX1, PCLO, PADI1, NTNG1, TRIM29, CMTR1, VSTM1, CDYL, NBPF3, ATL2, VSIR, TEX264, CIB4, RSPH1, VARS2, SRRD, CDK6, ST8SIA5, DUS2, PARP10, ZNF318, SPRY2, CSGALNACT1, ACSBG1, ETV6, SNTG2, GARNL3, FNBP1, ADGRL3, NSFL1C, UNC79, DOP1B, PPP3CA, ZNF608, ITGAM, CETP, NDST1, ANK2, XXYLT1, LAPTM5, PDE1A, SFPQ, ARFGEF2, AKR1C1, SEMA6D, CYTH4, NIBAN3, TBCA, PAPOLA, CUX1, RBM24, INSL4, SGCG, CDHR2, PIK3C2B, UBR2, TNR, RRP1B, PPM1F, CLPB, FARS2, EMID1, CYRIA, TAS2R40, CTNND2, WNK1, RPS6KA1, SLFN12L, ARHGAP1, SLC25A24, DENND1B, GRK7, SYNDIG1, SMPD1, PTCHD3, KLF13, SRRM4, CD247, PDGFB, ZNF532, RRP1, VMP1, CDC27, KRI1, KIF26B, NOVA1, OCA2, CHMP4B, IER2, NUAK2, CHSY3, TUBA8, ZBTB21, VPS37C, SEMA7A, AK2, PLXNA1, ODAD3, ABHD6, ST3GAL3, EIF5B, TESC, ANKRD13D, ADAP2, AKTIP, HBEGF, RGL3, CCDC88C, RXRG, LSS, HTR3C, ANKRD13A, PKIB, WDR88, ACSBG2, CAV2, CYP2F1, CSF3R, OR2C1, ISCU, P2RX7, ADGRE2, SH2D3A, GSG1L, BTNL2, MYO9B, SLC9D1, FRMD3, MAN1A1, PAM, SLC8A3, EMCN, CDC37, BEST1, ZNRF3, CLYBL, DNAH7, SIK3, SOX6, CLPTM1L, TMOD3, RFX2, C2CD2, IFNLR1, XPO6, HDAC4, PTPRK, CNR1, SETX, VEZT, BTD, OLIG3, VIPR2, GRHL3, CNTNAP2, TREH, CDH11, LCORL, DENND3, CACNG6, C16orf78, CLIC5, DAPK2, DSC3, NTN1, ERMARD, MYO10, TKTL2, NEU4, FBXO2, ACYP2, ZC3H3, IL21, CLTA, TENM4, DSCAM, ANKRD9, APBB2, SIK1, MYH10, FAM3B, ERG, ZNF732, PCDHB11, STRA8, VASP, NPY, GNAQ, SBK1, PAX5, FOXP4, GNA14, TTC38, RNF8, FRMD4A, EPM2A, CAMK1D, ETS1, GALNT2, UBASH3B, MAGI1, PDXK, NXNL2, GALNT7, CCDC63, ATG13, MACROD2, RPS19, ZFYVE1, COL16A1, DNM3, ARMH3, PDS5B, CIITA, SLC2A9, NAB1, DKK3, DNAJC17, PRMT2, FDXR, COA8, PCBP3, SKI, MEF2C, VAV1, TBC1D16, CCDC178, TRPM2, THSD4, DAO, UBE2G1, FHL2, PRR23E, TK2, TMCO5A, SLC39A11, IL1B, ARMC2, ABRACL, ETV7, PRR14, SEC31B, GPHRB, RBFOX3, LHPP, CACNG3, PDLIM7, GPR78, KATNAL2, ICOSLG, MAGEF1, DYRK2, SLC43A2, DNAJB11, CRYAA, FAM120B, TMCC2, LMAN2, ACTA2, TRMT44, CNOT9, ZNF541, ABCA8, ATP6V0A4, RNF182, STX2, UPB1, FUT8, DEFB136, UBASH3A, KIAA1549, MYO18B, ACTN2, HECW2, ST6GALNAC3, LCP2, DCAF12, SCNN1B, LMNTD1, ST8SIA1, TSPEAR, KSR2, ADGRV1, RRP7A, GARIN1B, URI1, PPARA, ACER1, CLDN14, PCP4, OSBP2, ARHGEF2, ECE2, TFAP2E, CLEC11A, RHOD, LRFN2, COX6A1, ADARB2, ARHGEF17, CYYR1, SLC35E2B, DNAH14, GRK6, FDPS, CMIP, FPGS, SH3TC1, SETBP1, MBNL1, CDH13, HTRA3, GPR68, CYTH3, DPF3, PAN3, RAP1A, PRMT7, PAX7, PIK3C3, TMPO, DNAJB12, CPAMD8, CCNY, LYL1, GNG2, GRK1, BAIAP2L1, KLHL30, RAP1GAP2, ATP1A1, POC1B, ADRB3, INSR, ITGAD, AKNA, ABCG1, NSMCE2, ASB1, CACNA1A, ADAM8, TAS2R16, FOXP1, KALRN, COL20A1, RASGRP2, CREB3L2, SAA1, LILRA2, NOTO, SPATA31G1, STX1A, UGT1A1, RASGEF1A, RBFOX2, ASIC2, LIMD2, HPCAL1, BRWD1, PSKH2, COL4A2, ROR2, APLP2, DBNDD1, KCNQ2, RNF44, RUNX1, PSPC1, ZFP37, CROCC, RAD9B, SDC3, KMO, MRTFA, BEST3, DIP2A, ARID3B
